Paper: PMC12117786
Source: Rummagene, which extracts columns of genes from supplementary tables. Genes are given as human symbols even where the study used another organism, and not in the table's order.

Column: 12891_2025_Article_8788.nxml-Table_2-Transcriptional_factors
Genes (13): PDX1, GATA2, SRF, NFYA, JUN, JUND, E2F1, PRDM1, YY1, FOXC1, PAX2, TFAP2A, MEF2A
